Source: Rummagene, which extracts columns of genes from supplementary tables. Genes are given as human symbols even where the study used another organism, and not in the table's order.

Genes (29): ALB, ALPP, ATP4A, CDH1, CSN1S1, CYP3A43, CYP3A5, DNAH8, ERBB2, GCG, GFAP, GJB6, GRP, IL1A, IL2, IL4, KNG1, MPO, MYB, NANOG, PON1, PPY, PRL, PTH, REN, SERPINC1, SLC6A7, SULT2A1, TPH1
Column: CMMM2016-7097612.nxml--Seed_genes
Caption: their P value < 0.05 after the statistical analysis. The result was shown in **Table 2**  The 8 differential modules (DMs) with adjusted P values < 0.5 and the initial seed genes in the DMsGCGPPYPON1IL1AGJB6GRPTPH1SULT2A1

Genes (8): GCG, GJB6, GRP, IL1A, PON1, PPY, SULT2A1, TPH1
Column: CMMM2016-7097612.nxml--Initial_seed_gene

Paper: PMC4942588
